Paper: PMC8204521
Source: Rummagene, which extracts columns of genes from supplementary tables. Genes are given as human symbols even where the study used another organism, and not in the table's order.

Column: 13023_2021_Article_1902.nxml--Gene
Caption: 10 homozygous mutations in 8 IRD genes determined, including 8 previously reported mutations, and **2**  Genetic mutations identified in this studyFAM161ARDH12USH2AEYSCRB1CEP78CYP4V2IQCB1
Genes (8): FAM161A CEP78 EYS RDH12 USH2A CRB1 IQCB1 CYP4V2

Column: 13023_2021_1902_MOESM1_ESM.docx-0-Genes_associated_with_IRD
Caption: A gene list comprised of 28**1**  Additional file 1: Table S1. List of IRD genes
Genes (23): PHYH TTPA RP1 COL9A1 MERTK BBIP1 KIZ NR2F1 ABCA4 EFEMP1 RD3 IMPDH1 CDH23 PAX2 AHR PRPF31 CIB2 SDCCAG8 FZD4 TLR4 C2 GUCY2D WDR19

Column: 13023_2021_1902_MOESM1_ESM.docx-0-Genes_associated_with_IRD_1
Caption: A gene list comprised of 28**1**  Additional file 1: Table S1. List of IRD genes
Genes (24): RDH11 SEMA4A MVK NRL RP1L1 IMPG1 AIPL1 HARS1 BBS1 WFS1 PRPF4 ELOVL1 KLHL7 GDF6 CLCC1 ABCC6 PCDH15 CDH3 TMEM126A CFAP410 MFN2 PITPNM3 TUB CRB1

Column: 13023_2021_1902_MOESM1_ESM.docx-0-Genes_associated_with_IRD_2
Caption: A gene list comprised of 28**1**  Additional file 1: Table S1. List of IRD genes
Genes (23): RP2 CRX TUBGCP4 PLA2G5 PRPF6 NYX GNAT1 MFRP ABHD12 TMEM216 MYO7A ALMS1 CLN3 RDH12 ELOVL4 SLC24A1 BBS10 CDHR1 PCYT1A IMPG2 HGSNAT ZNF408 PCARE

Column: 13023_2021_1902_MOESM1_ESM.docx-0-Genes_associated_with_IRD_3
Caption: A gene list comprised of 28**1**  Additional file 1: Table S1. List of IRD genes
Genes (24): ZNF423 RP9 ARHGEF18 CLRN1 INPP5E CEP164 OAT BBS12 SLC25A46 PDE6A RDH5 EMC1 TMEM237 TUBGCP6 ACBD5 MFSD8 GNAT2 CSPP1 LAMA1 NBAS C3 PLK4 PRPF8 HK1

Column: 13023_2021_1902_MOESM1_ESM.docx-0-Genes_associated_with_IRD_4
Caption: A gene list comprised of 28**1**  Additional file 1: Table S1. List of IRD genes
Genes (23): HMCN1 CTNNA1 ARL2BP PNPLA6 PRPH2 TOPORS SLC7A14 OFD1 CFAP418 ACO2 LCA5 BBS2 PDE6B CEP19 INVS NDP IFT38 TULP1 ERCC6 GNB3 ZNF513 REEP6 RPE65

Column: 13023_2021_1902_MOESM1_ESM.docx-0-Genes_associated_with_IRD_5
Caption: A gene list comprised of 28**1**  Additional file 1: Table S1. List of IRD genes
Genes (22): TREX1 ESPN CA4 BBS4 CYP4V2 RPGR PRPS1 PDE6C SNRNP200 UNC119 CNGA1 ADAM9 NEK2 POC1B ARL3 GNPTG MKKS HMX1 OPA1 RGR IQCB1 CEP250

Column: 13023_2021_1902_MOESM1_ESM.docx-0-Genes_associated_with_IRD_6
Caption: A gene list comprised of 28**1**  Additional file 1: Table S1. List of IRD genes
Genes (23): WHRN NEUROD1 ARL6 ITM2B RPGRIP1 EXOSC2 ADGRA3 LRAT POC5 OPA3 CNGA3 ADAMTS18 USH1C RAB28 HTRA1 CEP290 RGS9 BBS5 SPATA7 PDE6G TRIM32 CABP4 MKS1

Column: 13023_2021_1902_MOESM1_ESM.docx-0-Genes_associated_with_IRD_7
Caption: A gene list comprised of 28**1**  Additional file 1: Table S1. List of IRD genes
Genes (23): JAG1 PDE6H USH1G RPGRIP1L EYS POMGNT1 CNGB1 RAX2 SPP2 OPN1LW MT-ATP6 ADGRV1 BBS7 NMNAT1 TRNT1 CACNA1F RGS9BP DHDDS CEP78 LRIT3 IDH3B ARMS2 GPR179

Column: 13023_2021_1902_MOESM1_ESM.docx-0-Genes_associated_with_IRD_8
Caption: A gene list comprised of 28**1**  Additional file 1: Table S1. List of IRD genes
Genes (22): CERKL FAM161A DHX38 PDZD7 IFT140 GRK1 BBS9 LRP5 KCNJ13 PRCD TRPM1 CNGB3 OPN1MW RS1 TEAD1 ARSG USH2A CACNA2D4 RHO ADIPOR1 RB1 NPHP1

Column: 13023_2021_1902_MOESM1_ESM.docx-0-Genes_associated_with_IRD_9
Caption: A gene list comprised of 28**1**  Additional file 1: Table S1. List of IRD genes
Genes (22): PEX1 RTN4IP1 PRDM13 AFG3L2 CFB NPHP3 OPN1SW VCAN TIMM8A BEST1 ASRGL1 GRM6 RIMS1 CAPN5 TSPAN12 FBLN5 CNNM4 RBP3 DMD KCNV2 IFT172 LZTFL1

Column: 13023_2021_1902_MOESM1_ESM.docx-0-Genes_associated_with_IRD_10
Caption: A gene list comprised of 28**1**  Additional file 1: Table S1. List of IRD genes
Genes (23): PROM1 COL11A1 MTRFR TTC8 MAK RBP4 NPHP4 DRAM2 VSX2 IFT27 AGBL5 ATF6 RLBP1 FLVCR1 CFH OTX2 GUCA1A KIAA1549 SAG CC2D2A PEX7 TIMP3 MTTP

Column: 13023_2021_1902_MOESM1_ESM.docx-0-Genes_associated_with_IRD_11
Caption: A gene list comprised of 28**1**  Additional file 1: Table S1. List of IRD genes
Genes (22): SAMD11 KIF11 WDPCP PANK2 IFT81 ATXN7 GUCA1B C1QTNF5 RCBTB1 DTHD1 CCT2 MAPKAPK3 TLR3 COL2A1 FSCN2 PGK1 AHI1 TTLL5 NR2E3 PRPF3 ROM1 CHM
